Paper: PMC10657829 (part 3 of 3)
Source: Rummagene, which extracts columns of genes from supplementary tables. Genes are given as human symbols even where the study used another organism, and not in the table's order.

Column: Table_2.xlsx-S3-Unnamed_13
Caption: the synergistic interaction of the six botanicals with the gut microbiota Figure 5 ; **Additional File 2: Table S1**  Click here for additional data file
Genes (2181): AACS, AAGAB, ABCB5, ABHD3, ABI1, ABL1, ABLIM2, ACAD11, ACBD7, ACCSL, ACER2, ACIN1, ACO1, ACOT11, ACSBG1, ACSS3, ACTR3B, ACVR1, ACVR2B, ADAM17, ADAM2, ADAM9, ADAMTS16, ADAMTS17, ADAMTS19, ADAMTS7, ADAMTS8, ADAMTSL1, ADAP1, ADAR, ADARB1, ADARB2, ADCY2, ADCY7, ADCY9, ADGB, ADH1B, ADH1C, ADH5, ADIPOR2, ADORA2B, ADPRM, ADTRP, AEBP2, AFF3, AFG1L, AFG3L2, AGBL3, AGBL4, AGK, AGO2, AGPAT3, AGPAT4, AGPS, AGTPBP1, AGTRAP, AHCYL1, AHNAK, AIG1, AIRE, AK5, AK8, AK9, AKAP11, AKAP13, AKAP6, AKAP7, AKAP9, AKNA, AKR1A1, AKT2, ALDH1A2, ALDH1L2, ALDH2, ALK, ALKBH3, ALLC, ALMS1, ALOX5, AMBRA1, AMOTL1, ANAPC5, ANK2, ANKIB1, ANKLE2, ANKRD10, ANKRD11, ANKRD28, ANKRD30A, ANKRD34C, ANKRD42, ANKRD6, ANKRD66, ANKRD7, ANKS1B, ANLN, ANO5, ANO7, ANP32A, ANXA13, ANXA6, AOAH, AOPEP, AP1G1, AP1M2, AP2B1, AP3B1, AP3S1, APBB1IP, APCDD1, APIP, APOBEC1, APP, AQR, ARFGAP1, ARFGAP3, ARFGEF1, ARHGAP10, ARHGAP15, ARHGAP17, ARHGAP18, ARHGAP26, ARHGAP31, ARHGAP40, ARHGAP44, ARHGEF10, ARHGEF11, ARHGEF12, ARHGEF28, ARHGEF38, ARHGEF4, ARHGEF7, ARID1A, ARID4A, ARIH1, ARK2N, ARL13B, ARL14EPL, ARL4A, ARL5A, ARL6, ARL6IP6, ARL8B, ARMC6, ARMC7, ARMH4, ARPP21, ASAP2, ASB16, ASCC2, ASIC2, ASRGL1, ASTN2, ATF1, ATF2, ATG4B, ATG7, ATP10A, ATP10B, ATP11A, ATP1A3, ATP2B1, ATP2B2, ATP5MF-PTCD1, ATP5PB, ATP6V0D1, ATP8A2, ATP8B4, ATPAF1, ATPSCKMT, ATRNL1, ATXN2, ATXN7, ATXN7L1, AUTS2, AVEN, AVP, B3GALT5, B3GAT2, BABAM2, BACH2, BAG5, BANK1, BAZ1A, BBS4, BBS9, BBX, BEGAIN, BLTP1, BMAL1, BMPR2, BNC1, BNC2, BPIFB1, BRAF, BRCA1, BRINP2, BRINP3, BRMS1, BSDC1, BTBD1, BTBD10, BTBD2, BTBD9, BTNL2, BZW2, C11orf96, C12orf56, C18orf54, C1D, C1S, C1orf141, C2orf80, C4BPA, C4orf17, C6orf163, C8B, C8orf34, C8orf74, C9orf40, CACNA1A, CACNA1D, CACNA2D2, CACNA2D3, CACNA2D4, CACNB2, CACNB4, CACNG3, CADM2, CADPS2, CALB1, CALCB, CALD1, CALHM1, CALM1, CALN1, CAMK1D, CAMK2D, CAMKMT, CAMSAP2, CAMTA1, CAP1, CAP2, CAPN13, CAPN14, CAPN2, CAPN9, CAPS2, CAPZA2, CARD11, CARD14, CARD9, CARS1, CASP8, CASQ1, CAST, CAV2, CAVIN1, CBFA2T3, CBLB, CBR4, CBX5, CC2D2B, CCAR1, CCBE1, CCDC102A, CCDC122, CCDC138, CCDC141, CCDC148, CCDC158, CCDC63, CCDC7, CCDC81, CCDC82, CCDC85A, CCDC90B, CCDC91, CCL8, CCN4, CCNB1, CCNG1, CCNJ, CCNY, CCSER1, CCT5, CD244, CD28, CD44, CD46, CD59, CD5L, CDC45, CDC73, CDH10, CDH12, CDH13, CDH15, CDH18, CDH19, CDH2, CDH20, CDH4, CDH7, CDH8, CDK14, CDK5R1, CDKAL1, CDKN1A, CDNF, CDPF1, CDS2, CEACAM6, CEBPE, CECR2, CELA2A, CELF2, CEP112, CEP15, CEP170, CEP250, CEP55, CEP57, CEP68, CEP72, CEP76, CEP97, CERS2, CFAP20DC, CFAP210, CGA, CGNL1, CHCHD3, CHD6, CHD7, CHD9, CHID1, CHL1, CHML, CHRM2, CHRM4, CHRNA7, CHRNB4, CHST9, CHSY1, CHUK, CIB4, CIMAP1D, CIMIP6, CIZ1, CKAP5, CKB, CLDN11, CLEC16A, CLEC1B, CLIP1, CLIP2, CLIP4, CLMB, CLMP, CLN6, CLNK, CLPB, CLSTN2, CLVS1, CMBL, CMKLR2, CMTM7, CNBD1, CNBD2, CNFN, CNGA3, CNIH3, CNKSR3, CNNM1, CNOT2, CNOT4, CNPY3, CNRIP1, CNTLN, CNTN1, CNTN4, CNTN5, CNTNAP4, CNTNAP5, COG3, COL13A1, COL25A1, COL27A1, COL4A2, COMMD10, COQ10B, CORIN, COX7A2L, CPA6, CPED1, CPLX1, CPNE7, CPO, CPT2, CRACD, CRACDL, CRADD, CREB3L1, CREBRF, CRKL, CRMP1, CROCC, CRPPA, CRTAC1, CRTAP, CRTC1, CRYAB, CRYBG1, CRYZ, CSGALNACT1, CSMD1, CSMD2, CSMD3, CSNK1D, CSNK2A1, CSPG4, CTBP1, CTBS, CTNNA2, CTNNA3, CTNNBL1, CTNND1, CTNND2, CTR9, CUEDC1, CUL1, CUX2, CYB5R4, CYP26C1, CYP27C1, CYP2C8, CYP2S1, CYP4A11, CYRIB, CYTH1, DAAM1, DAB1, DAB2, DAB2IP, DAD1, DAPK1, DBX2, DCC, DCHS2, DCLK1, DCLRE1A, DDAH1, DDX1, DDX10, DDX31, DDX43, DDX47, DDX50, DDX60L, DECR1, DENND1A, DENND4C, DENND5A, DEPDC5, DERL3, DGKA, DGKB, DGKG, DGKH, DGKI, DHDDS, DHRS3, DHRS4L2, DHRS9, DHX36, DIAPH3, DIP2A, DIRAS2, DIS3L2, DISP1, DKK2, DLG2, DLG5, DLGAP1, DLGAP2, DLGAP5, DLX1, DMAC1, DMBX1, DMC1, DNA2, DNAH10, DNAH17, DNAH8, DNAJA1, DNAJB1, DNAJB4, DNAJB5, DNAJC1, DNAJC11, DNAJC22, DNAJC5B, DNASE1, DNER, DNM2, DNM3, DNMT3A, DOCK1, DOCK10, DOCK2, DOCK5, DOCK8, DOP1A, DPEP1, DPF3, DPH1, DPH6, DPP10, DPP6, DPYD, DPYSL4, DRC8, DRC9, DRD3, DRG1, DROSHA, DSCAM, DSCAML1, DSG4, DST, DTD1, DTNA, DTNB, DTNBP1, DYM, DYNAP, DYNC1I1, DYNC2H1, DYRK4, E2F3, EBF2, EBF4, ECHS1, EDIL3, EEPD1, EFCAB6, EFHC1, EFNA5, EGF, EGFR, EGLN1, EGR2, EHD1, EHD3, EHMT1, EIF2B3, EIF3E, EIF3L, EIF4G2, ELAVL2, ELMO1, ELMO2, ELN, ELOVL2, ELP4, EMILIN3, EML1, EML4, EML6, ENOSF1, ENTHD1, ENTPD5, ENTREP2, EPB41, EPB41L3, EPB41L4B, EPC2, EPCAM, EPCIP, EPHA3, EPHA5, EPHA6, EPHA7, EPHA8, EPHB1, EPHB3, EPM2A, EPO, EPRS1, EPS8, ERBB4, ERC2, ERCC6, ERG, ERI3, ERICH1, ERMARD, ERVV-2, ESPN, ESR2, ESRRB, ESRRG, ETS1, ETV7, EVA1C, EXD3, EXOC4, EXOC6B, EXOC8, EXOSC2, EXT1, EXTL3, EYA1, EYA4, EYS, EZR, FABP3, FAM114A1, FAM13C, FAM171B, FAM184B, FAM193A, FAM194C, FAM227A, FAM227B, FAM3C, FAM78B, FAM81A, FAM89A, FAN1, FANCA, FANCC, FANCI, FANCL, FAP, FARP1, FARP2, FAT1, FAT3, FBLIM1, FBLL1, FBXL17, FBXL5, FBXO11, FBXO30, FBXO34, FBXO46, FBXO8, FBXW11, FCER1A, FCF1, FCRL3, FECH, FER, FEZ2, FGD4, FGF14, FGL1, FHL2, FHOD3, FIRRM, FJX1, FKBP5, FKBP6, FLNB, FLT4, FLVCR1, FMN1, FMNL1, FNBP1, FNIP2, FOXN3, FOXP1, FOXP2, FPR1, FRAS1, FREM1, FREM2, FRK, FRMD4A, FRMD4B, FRY, FRYL, FSHR, FSTL1, FSTL4, FSTL5, FUBP1, FUBP3, FUS, FUZ, FXYD2, GAB2, GABBR1, GABBR2, GABRA1, GABRA2, GABRB2, GABRB3, GABRG2, GABRG3, GABRR3, GADD45GIP1, GAK, GAL, GALNT10, GALNT13, GALNT14, GALNT16, GALNT17, GALNT18, GALNTL6, GAPVD1, GARIN3, GARS1, GBX1, GCAT, GCGR, GCKR, GCLC, GDA, GDAP1, GEMIN4, GET4, GFPT2, GFRA1, GFRAL, GGA1, GHR, GHRHR, GINS3, GLCCI1, GLDC, GLI3, GLIS3, GLS, GLT8D2, GLYAT, GMNC, GMPR, GNA14, GNAL, GNAQ, GNG12, GNS, GOLGA1, GOLGA4, GP2, GPA33, GPATCH2, GPATCH2L, GPBP1, GPC1, GPC5, GPC6, GPD2, GPN2, GPNMB, GPR107, GPR132, GPR137B, GPR158, GPR17, GPR39, GPRIN3, GRAMD1C, GRAMD4, GRB10, GRB2, GRHL1, GRHL2, GRIA1, GRIA2, GRIA4, GRID1, GRID2, GRIK2, GRIK4, GRIN2B, GRIP1, GRK4, GRK5, GRM1, GRM5, GRM7, GSDMD, GSG1, GSG1L, GSPT1, GSTM5, GTF2F2, GTF2H1, GTF2H3, GTF3C4, GTPBP10, GTSF1, GUCY1B1, GULP1, GYPA, H1-1, H1-6, H2AZ2, H2BC5, HABP2, HAVCR1, HAVCR2, HBS1L, HCAR3, HCN1, HCN4, HCRTR2, HDAC2, HDAC4, HDLBP, HEBP1, HECTD4, HECW1, HECW2, HELB, HERC4, HHAT, HIBADH, HIF1A, HIF1AN, HIGD2B, HIP1, HIPK2, HIPK4, HIVEP2, HK3, HMCN1, HMMR, HNRNPM, HOMER2, HPCAL1, HPGD, HPS1, HPSE2, HRCT1, HS3ST4, HS3ST5, HS6ST1, HSD17B11, HSD17B12, HSD17B2, HSD17B3, HSD17B4, HSDL2, HSPA13, HSPA4L, HTR1B, HTR3B, HTR4, HTT, HUNK, HUS1, HYAL4, ICMT, ID2, IFFO2, IFIH1, IFIT2, IFNL2, IFNL3, IFNL4, IFT25, IFT43, IFT56, IFT70A, IGF1, IGF1R, IGF2BP2, IGF2BP3, IGFBP7, IGLON5, IKZF3, IL12RB2, IL15RA, IL17REL, IL22RA2, IL23R, IL2RA, IL38, ILDR2, ILKAP, IMMP2L, IMPG2, ING3, INIP, INO80D, INPP4A, INSC, INTS7, INTU, IPO11, IPO8, IQCE, IQCH, IQCK, IQSEC1, IRAG2, IRAK2, IRAK3, IRAK4, IRF2, IRF8, IRX3, ITGA1, ITGA2, ITGA5, ITGA9, ITGB3BP, ITGB6, ITGB8, ITPR1, ITPR2, ITSN2, JAK1, JAK2, JAM2, JARID2, JAZF1, JOSD1, KALRN, KANK1, KANSL1, KATNAL1, KBTBD3, KCNAB1, KCNAB2, KCNB2, KCND2, KCNE4, KCNG3, KCNH2, KCNH8, KCNIP3, KCNJ10, KCNJ6, KCNK1, KCNK2, KCNK5, KCNMA1, KCNMB4, KCNQ1, KCNQ5, KCNS3, KCNT2, KCNU1, KCTD1, KCTD16, KCTD21, KDELR3, KDM3B, KDM4B, KDM4C, KDM5B, KHDRBS2, KIAA0825, KIAA1217, KIAA1958, KIF12, KIF18A, KIF26B, KIF27, KIFAP3, KLB, KLHDC4, KLHL2, KLHL20, KLHL22, KLHL27, KLHL28, KLHL29, KLKB1, KLRG2, KMT2A, KNTC1, KRABD1, KRT74, KRTAP2-2, KXD1, L3MBTL4, LAMA2, LAMC1, LAPTM5, LASP1, LATS2, LBH, LCA5, LCA5L, LCE2D, LCN9, LDLRAD3, LEPROTL1, LGALS3, LHFPL6, LHX2, LHX3, LILRB4, LIMD1, LIMK1, LIN52, LINGO2, LIPC, LIPG, LLGL2, LMBRD2, LMLN, LMNB2, LMO1, LMO7, LMX1B, LOXHD1, LPAR1, LPGAT1, LRBA, LRCH3, LRP1B, LRP2, LRP2BP, LRRC1, LRRC3C, LRRC42, LRRC43, LRRC46, LRRC4C, LRRC63, LRRC7, LRRC8D, LRRD1, LRRTM4, LSAMP, LSM4, LTAP1, LY86, LYN, LYPD1, LYPD6, LYPLA1, LYSMD4, LZTS2, MACC1, MACO1, MACROD1, MACROD2, MAD1L1, MAFF, MAGI1, MALRD1, MAMDC2, MAML2, MAML3, MAN1A1, MAP2, MAP2K5, MAP2K6, MAP3K5, MAP7, MAPK1, MAPK10, MAPK7, MAPK8, MAPK8IP1, MAPKAP1, MAPKAPK2, MARCHF1, MARCHF5, MARK1, MARK4, MAST2, MAST3, MATN1, MATN4, MBNL1, MBP, MCC, MCCC2, MCF2L, MCM6, MCOLN1, MCOLN2, MCPH1, MCTP1, MDGA2, MDH2, MDN1, ME1, ME3, MED13L, MED19, MED6, MEF2A, MEGF6, MEGF8, MEIS1, MEIS2, MEP1A, MEPE, MERTK, METAP1D, METAP2, METTL15, METTL2A, MEX3C, MFAP3, MFGE8, MGAT5, MGMT, MIA3, MIDEAS, MIMS1, MIPOL1, MISFA, MKLN1, MLC1, MLLT10, MMACHC, MMP21, MN1, MNAT1, MOB3A, MOCOS, MOV10L1, MPHOSPH10, MPP4, MPPED1, MPPED2, MPRIP, MPV17L2, MRFAP1, MROH2A, MROH2B, MROH6, MRPL48, MRPS9, MRTFA, MS4A13, MS4A4A, MS4A6A, MSANTD1, MSH2, MSH3, MSI2, MSR1, MSRA, MSRB3, MTA3, MTARC1, MTBP, MTDH, MTHFSD, MTMR12, MTOR, MTSS1, MTUS1, MTUS2, MXI1, MYBPC1, MYEOV, MYH3, MYLIP, MYO15A, MYO16, MYO1D, MYO3B, MYO6, MYO7A, MYO9B, MYOM1, MYT1L, NAA25, NALCN, NALF1, NARS2, NAV1, NAV2, NAV3, NBAS, NBEA, NBN, NBPF3, NCALD, NCAM2, NCBP1, NCF1, NCF2, NCKAP5, NCOA2, NCOA7, NCOR2, NDE1, NDUFC2-KCTD14, NDUFS1, NEBL, NECAB3, NEDD4, NEDD4L, NEGR1, NEK3, NELL2, NEO1, NEUROG2, NEXN, NFATC2, NFIA, NFIB, NHSL1, NIBAN1, NIPA1, NIPSNAP2, NKAIN2, NKD1, NKPD1, NKX3-1, NLGN1, NLRP1, NMD3, NMNAT2, NMRK1, NMUR2, NOL4, NOS1AP, NOTCH3, NPAS2, NPR1, NPRL3, NR2F6, NR3C2, NR5A2, NR6A1, NRAP, NRCAM, NRF1, NRG1, NRG2, NRG3, NRP2, NRXN3, NSMF, NSUN6, NT5C1B, NTM, NTNG1, NTRK2, NUCB2, NUF2, NUFIP2, NUMB, NUP153, NUP210L, NUP50, OAS1, OAS3, OBSL1, OCA2, OCSTAMP, ODAPH, OLFM2, OLFM3, OLIG2, OMA1, ONECUT3, OOEP, OPCML, OPTN, OR10H2, OR11A1, OR14J1, OR1K1, OR1L4, OR1S2, OR2B6, OR2B8, OR2H1, OR2J2, OR2T6, OR51E1, OR5H14, OR6C2, ORC3, ORMDL3, OSBPL2, OSBPL8, OSGIN2, OXNAD1, OXR1, OXSR1, OXTR, P2RX5, PACC1, PACRG, PAH, PALB2, PALLD, PALM, PALM2AKAP2, PAM, PAN3, PANK3, PANX2, PAPPA, PARD3, PARD3B, PARM1, PAX7, PBX1, PCARE, PCBD2, PCCA, PCDH15, PCDH7, PCGF3, PCM1, PCNP, PCP4, PCSK5, PCSK6, PDE10A, PDE11A, PDE1A, PDE1C, PDE4B, PDE4D, PDE6H, PDE7B, PDE8A, PDE8B, PDHX, PDIA4, PDIA5, PDLIM5, PDP1, PDSS1, PDSS2, PDZD2, PDZD7, PDZD8, PDZRN3, PDZRN4, PEBP4, PECR, PEDS1-UBE2V1, PERP, PEX6, PFKFB2, PFKFB3, PGAM1, PGAM5, PGAP1, PGCKA1, PGGT1B, PHACTR1, PHACTR3, PHF14, PHF21B, PHLPP1, PHYHIPL, PI15, PIAS1, PIBF1, PICK1, PID1, PIGH, PIGN, PIGX, PIK3C2A, PIK3C2G, PIK3C3, PIK3CD, PIK3R1, PIP4K2A, PITPNA, PITPNC1, PITPNM2, PIWIL4, PKD1, PKDREJ, PKN2, PKP4, PLA2G5, PLAAT3, PLAAT5, PLBD2, PLCB1, PLCB4, PLCD1, PLCE1, PLCH1, PLCL1, PLCL2, PLD1, PLD3, PLEK, PLEKHA5, PLEKHA7, PLEKHA8, PLEKHG5, PLEKHM2, PLIN3, PLOD2, PLXNA4, PNPLA8, POGK, POLA2, POLG, POLK, POLN, POLR1F, POLR2D, POLR3A, POU2AF1, POU2F1, POU2F2, POU6F2, PPARA, PPARGC1B, PPBP, PPCDC, PPFIA2, PPL, PPM1H, PPM1L, PPP1R12B, PPP1R16B, PPP1R21, PPP1R37, PPP1R9A, PPP2R2B, PPP2R2C, PPP2R5A, PPP2R5C, PPP4R1, PPP6R1, PRDM12, PRDM14, PRDM16, PRDM6, PRDM9, PREX2, PRICKLE2, PRKAG2, PRKAR1B, PRKAR2B, PRKCA, PRKCB, PRKCE, PRKCG, PRKCH, PRKCZ, PRKD1, PRKDC, PRKG1, PRKG2, PRKN, PRORP, PROS1, PROSER1, PROX1, PRR23E, PRR5, PRR5-ARHGAP8, PRR5L, PRSS35, PRTFDC1, PSAT1, PSD2, PSD3, PSG1, PSG11, PSG6, PSG7, PSG8, PSG9, PSMA1, PSMA2, PSMB8, PSMD11, PSMG2, PTBP2, PTGFR, PTK7, PTN, PTPN13, PTPRD, PTPRG, PTPRK, PTPRM, PTPRN2, PTPRO, PTPRS, PTPRT, PUM1, PUM2, PUS7, PYY, QTRT1, RAB11FIP2, RAB1A, RAB27B, RAB2A, RAB31, RAB38, RAB3GAP1, RAB3GAP2, RAB3IL1, RABGAP1L, RAD21, RAD51B, RAF1, RAI14, RALA, RALGAPB, RALGDS, RALGPS1, RALYL, RANBP17, RAP1GDS1, RAPGEF2, RAPGEF4, RARB, RARS2, RASA1, RASGEF1B, RASSF3, RASSF6, RBFOX1, RBFOX2, RBKS, RBM20, RBM28, RBM3, RBMS3, RBPJ, RCAN1, RCN1, RCOR2, RCSD1, RECQL5, REDIC1, REEP4, RELCH, REPS1, RERG, RERGL, REST, REV1, REX1BD, REXO1, RFC1, RFPL3, RGL1, RGS12, RGS17, RGS20, RGS21, RGS6, RGS7, RGS8, RHBDL3, RHOBTB1, RHOH, RHPN1, RIF1, RILPL1, RIMBP2, RIMS2, RIN1, RIT2, RNASE11, RNF144A, RNF152, RNF207, RNF216, RNF41, RNF7, RNFT2, RNPS1, ROBO1, ROBO2, ROR1, RP1L1, RPH3A, RPL24, RPL26L1, RPL36, RPP38, RPRM, RPS11, RPS6KA1, RPS6KA2, RSBN1L, RSPO2, RTN1, RTN4R, RTP1, RTTN, RUNDC3A, RUNX1, RYBP, RYR1, RYR2, RYR3, SACK1A, SACM1L, SAE1, SAMD12, SAMD5, SANBR, SAXO5, SAXO6, SBF1, SBF2, SBNO1, SCAF4, SCAI, SCAMP5, SCARF1, SCCPDH, SCFD1, SCFD2, SCGB2B2, SCMH1, SCN1A, SCN4B, SCN7A, SCYL3, SDC3, SDHAF1, SDK1, SDK2, SDR39U1, SEC24A, SEL1L2, SEMA3E, SEMA5A, SEMA6A, SEMG2, SENP1, SENP7, SEPTIN2, SEPTIN3, SERBP1, SERPINB10, SERPINB13, SERPINB5, SERPINB7, SERPINB8, SERPINF2, SESN1, SETBP1, SEZ6L, SF3B2, SFMBT2, SFT2D2, SFXN5, SGCZ, SGK1, SGSM1, SH3BGR, SH3BGRL2, SH3BP2, SH3BP5, SH3BP5L, SH3D19, SH3GL3, SH3PXD2B, SH3RF3, SH3TC1, SHANK2, SHC2, SHD, SHISA9, SHISAL1, SHOC2, SHPK, SHPRH, SHROOM3, SIAH2, SIAH3, SIGMAR1, SIMC1, SIPA1L1, SIPA1L2, SIRAL1, SKAP2, SKI, SKIC3, SKP1, SKP2, SLAIN2, SLC12A6, SLC12A9, SLC13A3, SLC13A4, SLC14A2, SLC19A3, SLC1A3, SLC1A6, SLC22A10, SLC22A15, SLC22A23, SLC22A31, SLC22A5, SLC22A6, SLC25A16, SLC25A21, SLC25A25, SLC25A29, SLC25A37, SLC25A4, SLC26A3, SLC26A4, SLC26A8, SLC27A6, SLC28A1, SLC2A10, SLC2A3, SLC2A5, SLC30A10, SLC32A1, SLC35A1, SLC35B3, SLC35F3, SLC35F4, SLC35G2, SLC36A4, SLC39A11, SLC39A8, SLC49A4, SLC4A10, SLC4A4, SLC52A3, SLC6A18, SLC6A2, SLC6A5, SLC6A6, SLC7A13, SLC7A2, SLC7A4, SLC7A8, SLC7A9, SLC8A3, SLC9A9, SLCO2A1, SLCO4A1, SLFN11, SLIT3, SLTM, SLX4, SLX4IP, SMC5, SMCHD1, SMG7, SMG9, SMIM35, SMOX, SMU1, SMYD1, SMYD3, SND1, SNED1, SNTG1, SNTG2, SNX19, SNX24, SNX29, SNX6, SOCS5, SORBS2, SORCS1, SORCS2, SOS2, SOX5, SOX6, SP4, SPAG16, SPAG6, SPATA13, SPATA16, SPATA17, SPATA21, SPATA22, SPATA3, SPATA6, SPATA6L, SPATC1L, SPC24, SPDL1, SPEF2, SPEG, SPHKAP, SPIDR, SPIN1, SPINK1, SPIRE1, SPNS2, SPOCK3, SPOPL, SPRED3, SPTB, SPTBN1, SPTLC1, SPTLC3, SREBF2, SRPK2, SRRM3, SSBP3, ST3GAL1, ST3GAL3, ST6GALNAC3, STAB2, STAG1, STAG3, STARD6, STAT3, STBD1, STK32A, STK32B, STK35, STK36, STK4, STPG2, STRN, STX17, STX2, STXBP1, STXBP6, STYXL2, SUB1, SUCLA2, SUCO, SUGCT, SUMF1, SUMO3, SUN1, SUPT20H, SUPT3H, SUSD1, SUZ12, SVEP1, SWT1, SYMPK, SYN2, SYNE2, SYNJ1, SYNJ2, SYNPO, SYT14, SYT7, SYT9, SYTL3, TACC1, TACR1, TADA1, TAF4, TAFA1, TAFA2, TAFA5, TANC1, TAOK1, TAS2R1, TAS2R40, TAS2R9, TBC1D1, TBC1D19, TBC1D20, TBC1D22A, TBC1D26, TBC1D2B, TBC1D31, TBC1D5, TBC1D9, TBCD, TBL1XR1, TCEA1, TCERG1L, TCTN2, TCTN3, TDRD12, TDRD9, TECR, TEK, TEKT5, TENM3, TENM4, TENT5A, TESC, TESK2, TET1, TET2, TEX26, TEX29, TFAP2C, TFEC, TG, TGFBR1, TGM4, THAP4, THBS2, THSD4, THSD7B, THUMPD2, TIAM1, TIAM2, TICAM1, TJP1, TJP2, TLE1, TLK1, TLK2, TMCO5A, TMEFF2, TMEM108, TMEM114, TMEM123, TMEM131, TMEM132B, TMEM132D, TMEM158, TMEM163, TMEM178A, TMEM178B, TMEM181, TMEM182, TMEM184B, TMEM196, TMEM259, TMEM260, TMEM50A, TMEM53, TMEM64, TMEM72, TMEM82, TMOD1, TMPRSS11A, TMPRSS11D, TMPRSS11E, TMPRSS2, TMTC2, TNFRSF14, TNIK, TNIP1, TNIP2, TNKS, TNKS2, TNR, TNRC18, TNS1, TOP1, TOX, TOX3, TP53I11, TP53RK, TP63, TPK1, TPO, TPR, TPRG1, TPRX2, TPSG1, TRABD, TRABD2B, TRAF7, TRAK1, TRAPPC9, TRDN, TRERF1, TRIM14, TRIM5, TRIM55, TRIM58, TRIO, TRIOBP, TRNAU1AP, TRPM3, TRPM8, TRPT1, TSBP1, TSEN2, TSHZ3, TSLIG2, TSPAN12, TSPAN18, TSPAN3, TSPAN33, TSPAN5, TSPAN9, TSTD2, TTC1, TTC23L, TTC27, TTC28, TTC3, TTC34, TTC6, TTLL11, TTLL4, TTN, TTR, TUBB2A, TUBB4A, TULP4, TUSC3, TUT7, TXNDC16, TYK2, TYW1, UBA6, UBASH3A, UBE2G1, UBE2T, UBE2V2, UBE3A, UBE4B, UBR3, UBXN2B, UCMA, UEVLD, UGGT1, UGT2A3, UGT2B15, UGT2B4, UGT3A1, UHMK1, UIMC1, ULK4, UNC13C, UNC50, UNC5B, UNC5C, UNC5D, UNC93A, UPP2, URI1, USH2A, USO1, USP20, USP22, USP24, USP25, USP32, USP33, USP34, USP37, USP39, USP43, USP5, USP53, UST, UTRN, UVRAG, VAMP4, VAPA, VAT1L, VCAN, VCPIP1, VEGFC, VEPH1, VGLL4, VIL1, VILL, VIT, VPREB3, VPS13A, VPS13B, VPS13C, VPS33A, VPS53, VPS8, VSTM2B, VTI1B, VWCE, WAC, WARS1, WDFY3, WDFY4, WDPCP, WDR27, WDR33, WDR41, WDR7, WDR70, WDR72, WHAMM, WIF1, WNK1, WNK4, WNT16, WNT4, WNT8B, WRN, WWC1, WWOX, WWP1, XAB2, XKR4, XKR6, XRCC5, XRN1, XXYLT1, YTHDC1, YTHDC2, YWHAG, YY1, ZBBX, ZBTB34, ZBTB37, ZBTB39, ZBTB40, ZBTB44, ZC3H4, ZC3HAV1, ZCCHC7, ZDHHC14, ZDHHC5, ZDHHC7, ZFAND6, ZHX2, ZHX3, ZIM2, ZKSCAN3, ZKSCAN8, ZMAT4, ZMIZ1, ZMYND8, ZNF138, ZNF165, ZNF17, ZNF180, ZNF197, ZNF292, ZNF334, ZNF33A, ZNF365, ZNF385B, ZNF385D, ZNF395, ZNF407, ZNF408, ZNF410, ZNF445, ZNF470, ZNF474, ZNF527, ZNF530, ZNF532, ZNF536, ZNF540, ZNF546, ZNF549, ZNF586, ZNF592, ZNF599, ZNF607, ZNF609, ZNF611, ZNF664, ZNF704, ZNF71, ZNF721, ZNF747, ZNF766, ZNF789, ZNF80, ZNF804B, ZNF813, ZNF83, ZNF846, ZNF883, ZNRF3, ZP2, ZPLD1, ZSCAN16, ZSCAN18, ZSCAN31, ZSCAN9, ZSWIM5, ZZEF1, ZZZ3
